Paper: PMC3036729
Source: Rummagene, which extracts columns of genes from supplementary tables. Genes are given as human symbols even where the study used another organism, and not in the table's order.

Column: pone.0016928.s002.doc-0-Target
Caption: primer pairs used for viral transcript quantification and internal standard GADPH are listed in **Table S2**  Primers used for quantitative real-time PCR. (DOC)  Click here for additional data file
Genes (5): ADCY2, INSR, ADCY3, ADCY1, ADCY4
